Paper: PMC12356719 (part 2 of 2)
Gene lists read by software from the paper's tables and supplementary files (Rummagene). Names were converted to human gene symbols, whatever the organism studied; row order is not kept.

Column: 12015_2025_10906_MOESM5_ESM.xlsx-Sheet1-gene_name
Genes (857): A2M, ABCC11, ABCC2, ABCG2, ABHD16A, ABLIM2, ACKR4, ACOT4, ACP5, ACSL5, ACSM5, ACVRL1, ADAMTS1, ADAMTS10, ADAMTS15, ADAMTS5, ADAMTS6, ADAP1, ADAR, ADCYAP1R1, ADGRE5, ADGRG1, ADGRG2, ADM2, ADTRP, AIM2, AKR1C1, AKR1C2, AKR1C3, ALPK1, ALPK2, ALPL, ALS2CL, ANGPT1, ANGPTL1, ANK3, ANKRD33, ANKRD44, ANO4, ANXA2R, ANXA3, APOBEC3D, APOBEC3F, APOBEC3G, APOL1, APOL2, APOL3, APOL4, APOL6, APPL2, AR, ARHGAP20, ARHGAP26, ARHGAP28, ARHGAP6, ARL4C, ARSI, ASB1, ASPHD2, ASPM, ATF3, ATP7B, AXIN2, AZIN2, B2M, B3GALT1, BAK1, BANK1, BATF2, BCAP29, BDKRB2, BHLHE40, BHLHE41, BMAL2, BST2, BTN2A2, BTN3A1, BTN3A2, BTN3A3, C11orf96, C3orf38, C4A, C4B, C5orf15, CA13, CACNA1C, CADPS2, CALHM6, CAMK2N1, CAMKK1, CARD16, CASP1, CASP10, CASP7, CAVIN2, CCDC3, CCDC80, CCL2, CCL28, CCN3, CCN4, CCNB1, CCNB2, CCND1, CCND3, CCNE2, CCR1, CD274, CD2AP, CD40, CD47, CD74, CD82, CD83, CDC20, CDC50B, CDCP1, CDH13, CDH2, CDKL1, CDKN2B, CEMIP, CENPE, CENPF, CENPV, CENPX, CERS1, CFH, CGNL1, CH25H, CHAC1, CHRD, CHSY3, CIITA, CIMAP1B, CITED4, CKB, CLDN23, CLEC2B, CLIC2, CLIC3, CMPK2, CMTR1, CNDP2, CNGA3, CNKSR2, CNN1, CNTFR, CNTN1, CNTNAP1, COL12A1, COL15A1, COL1A1, COL21A1, COL3A1, COL5A1, COL7A1, COMP, CP, CPA4, CPEB1, CPT1B, CPXM1, CRACD, CREB3L2, CRISPLD1, CRYBG1, CSF1, CSMD2, CTH, CTNNBL1, CTSC, CTSO, CTSS, CUTC, CXCL11, CXCL16, CXCL2, CXCL3, CXCL5, CXCL9, CXorf38, CYB5A, CYGB, CYP11A1, CYREN, DAAM1, DAB1, DACT1, DACT3, DBP, DCAF12L2, DCLK2, DDIT4, DDO, DDX60, DDX60L, DENND1A, DENND3, DEPDC1, DEPTOR, DES, DGAT2, DGKG, DGKI, DHCR24, DHX58, DIRAS1, DLGAP1, DLGAP5, DNAJA1, DNAJA4, DNAJC12, DNER, DNM1, DOP1A, DPYD, DRAM1, DTNA, DTX3L, DTX4, DYNC2H1, DYNLT1, DYSF, EBF3, EDN1, EDNRA, EDNRB, EEIG1, EEIG2, EEPD1, EFHD1, EFS, EGR2, EID3, EIF2AK2, EIF4E3, ELAPOR2, ELMO2, ELN, ENC1, ENDOD1, ENPEP, EPB41L4A, EPHB3, EPSTI1, ERAP1, ERAP2, ERICH2, ESR1, ETV1, ETV7, EVA1C, EVI2A, EVI2B, FAM107B, FAM110B, FAM111A, FAM111B, FAM117B, FAM124A, FAM167A, FAM167B, FAM171B, FAM20A, FAT3, FAXDC2, FBXO32, FBXO6, FGD6, FGL2, FHAD1, FHIP1A, FHL2, FIBIN, FLRT2, FLT3LG, FMNL1, FNDC5, FRAT1, FRMD4B, FZD1, FZD5, FZD7, G0S2, GAB1, GAB2, GABRE, GADD45G, GAL, GALNT13, GALNT6, GAREM1, GAS1, GAS2L3, GATA6, GBP1, GBP2, GBP3, GBP4, GBP5, GCA, GCH1, GDF5, GFRA2, GIMAP2, GJA1, GJD3, GK, GMPR, GNG11, GOLGA6L9, GOLM1, GPAM, GPD2, GPER1, GPR150, GPR68, GPRC5A, GPRC5C, GRAMD1B, GRAMD1C, GREM1, GREM2, GRIA3, GSAP, GSDMD, GSTA4, GSTK1, GTPBP1, GXYLT2, H2BC12, H2BC21, H2BC4, H2BC5, H4C8, HAPLN3, HECW1, HECW2, HELZ2, HERC5, HERC6, HES1, HEXD, HK2, HLA-A, HLA-B, HLA-C, HLA-DMA, HLA-DOA, HLA-DPA1, HLA-DPB1, HLA-DRA, HLA-DRB1, HLA-DRB5, HLA-E, HLA-F, HLA-G, HMMR, HMOX1, HPCAL1, HPSE, HRK, HSD11B1, HTR2B, ICAM1, ID1, ID2, ID3, IDO1, IER3, IFI27, IFI30, IFI35, IFI44, IFI44L, IFI6, IFIH1, IFIT1, IFIT2, IFIT3, IFIT5, IFITM1, IFITM3, IFT80, IGFBP3, IGFBP5, IGFLR1, IL12A, IL13RA2, IL15, IL15RA, IL18BP, IL18R1, IL32, IL33, IL33R, IL4I1, IL7, IL7R, INSYN2B, IQGAP2, IQGAP3, IRF1, IRF2, IRF7, IRF9, ISG15, ISG20, ITGA10, ITGA3, ITGB7, ITGBL1, ITPK1, JAK2, JUP, KALRN, KARS1, KAZALD1, KCNA3, KCND2, KCND3, KCNJ12, KCNMA1, KCTD12, KIAA0040, KIAA1217, KIAA1549, KIAA1755, KIF14, KIF17, KIF20A, KIF26B, KLF15, KLHDC7B, KREMEN1, KYNU, LACC1, LAP3, LARP6, LAYN, LGALS9, LGI2, LGI4, LIFR, LIMS2, LIPG, LITAF, LMO7, LNP1, LRATD1, LRATD2, LRCH2, LRP4, LRRC17, LRRC49, LRRC61, LURAP1L, LY6E, LY75, LYPD5, LZTS1, MAB21L1, MAB21L3, MACIR, MAGED4, MAGED4B, MAP1B, MAP3K5, MAPK8IP2, MARCKSL1, MATN2, MBNL2, MBOAT1, MCF2L, MCTP2, MCUB, MDGA1, MDK, MEGF6, MET, MFAP3L, MICAL2, MICB, MLKL, MMAA, MMP16, MMP3, MOB3C, MOV10, MR1, MSR1, MSRB1, MSX2, MT2A, MTCL3, MTHFD1, MTSS1, MTURN, MUC1, MX1, MX2, MYD88, MYLIP, NAGS, NAMPT, NAP1L3, NEGR1, NEK10, NEK2, NES, NFE2L3, NHSL2, NID2, NINJ1, NKX3-1, NLRC5, NMI, NOCT, NPAS2, NPAS3, NPR3, NPTX1, NR4A1, NREP, NRG1, NRN1, NRXN2, NT5DC2, NT5E, NTM, NTN1, NTRK2, NUAK1, NUB1, NUDCD1, OAS1, OAS2, OAS3, OASL, OCIAD2, OGFR, OLFML1, OMG, OPTN, OSBPL7, OSR1, OTUD1, P2RX4, P2RX7, P2RY1, P4HA3, PACSIN3, PAPPA, PAPPA2, PAQR4, PARP10, PARP12, PARP14, PARP15, PARP8, PARP9, PCDH7, PCDHGA11, PCDHGA2, PCDHGA7, PCED1A, PDCD1LG2, PDE1A, PDE1C, PDE5A, PDPN, PELI1, PER1, PER2, PGM5, PHACTR1, PHLDA2, PIK3R3, PIMREG, PITX1, PITX2, PLA1A, PLA2G4A, PLA2G5, PLAAT4, PLAT, PLCE1, PLD1, PLEKHA2, PLEKHH1, PLEKHN1, PLIN4, PLK1, PLPPR4, PLSCR1, PLXDC1, PLXDC2, PLXNC1, PMAIP1, PMEPA1, PML, POMP, POPDC1, POU2F2, PPA1, PPP1R3C, PRDM1, PRG4, PRKAR2B, PROCR, PRR11, PRSS12, PSD3, PSEN2, PSMA2, PSMA4, PSMB10, PSMB8, PSMB9, PSME1, PSME2, PSTPIP2, PTGER2, PTGFR, PTGS2, PTPRA, PTPRD, PTPRK, PTPRN2, PTX3, PYCARD, PYCR1, PYGM, PYHIN1, RAB20, RAB27B, RAB39B, RAB9B, RAG1, RALB, RARRES1, RASSF2, RBCK1, RCAN1, RDH10, RDH5, RECK, RFTN1, RFX5, RGCC, RGPD1, RGPD2, RGS4, RHBDF2, RHBDL2, RHEBL1, RIGI, RILP, RIPK2, RIPK3, RIPOR2, RMDN3, RMI2, RNF114, RNF144B, RNF150, RNF152, RNF182, RNF19B, RNF213, ROR1, RPS6KA5, RPS6KA6, RSAD2, RTKN, RTKN2, RTP4, RUNX2, SAMD9, SAMD9L, SAMHD1, SAPCD2, SATB1, SCARF1, SCD, SCG2, SCML1, SCN2A, SDK1, SECTM1, SEMA3D, SEMA3F, SEMA4D, SEMA5A, SEPTIN6, SERPINB1, SERPINB2, SERPINE2, SERPING1, SFMBT2, SFRP1, SFRP4, SGCD, SGK1, SHFL, SIDT2, SIPA1L2, SIX1, SIX4, SLC12A7, SLC15A3, SLC16A4, SLC19A3, SLC1A3, SLC22A23, SLC25A12, SLC25A22, SLC25A28, SLC26A4, SLC2A5, SLC2A9, SLC37A1, SLC38A1, SLC39A8, SLC45A1, SLC68A1, SLC7A11, SLC7A14, SLC7A5, SLC8A1, SLC9A7, SLFN12, SLFN13, SMAD9, SMCO4, SMIM11, SMO, SMYD3, SNTB2, SNX10, SOCS1, SOD2, SOX4, SOX5, SOX9, SP100, SP110, SP140L, SPATA13, SPDL1, SPON1, SPRY4, SPTLC3, SQLE, SQOR, SSPN, ST6GAL1, STAC, STARD7, STARD8, STAT1, STAT2, STBD1, STEAP4, STMN3, STOM, STON1, STUM, STX11, STX12, STXBP6, SV2A, SYNJ2BP-COX16, SYNPO, SYTL3, TAP1, TAP2, TAPBP, TAPBPL, TCAF2, TCF21, TDRD7, TEC, TEF, TENM4, TESK2, TGM2, THBS1, THBS2, THEMIS2, TIPE1, TIPE3, TLR3, TLR4, TLR6, TM7SF2, TMEFF1, TMEM106A, TMEM140, TMEM150C, TMEM158, TMEM171, TMEM229B, TMEM255B, TMEM51, TMEM62, TMEM86A, TNFAIP2, TNFRSF10D, TNFRSF14, TNFRSF1B, TNFSF10, TNFSF13B, TNIK, TNS3, TRAFD1, TRIB2, TRIB3, TRIM14, TRIM21, TRIM22, TRIM26, TRIM38, TRIM67, TRIM69, TROAP, TRPV2, TSLP, TSPAN11, TTYH2, TUBA4A, TYMP, UBA7, UBE2L6, UHMK1, UNC5B, USP18, VAMP5, VRK2, WARS1, XAF1, XDH, XIRP1, XRN1, YPEL1, ZBED3, ZC3HAV1, ZCCHC2, ZDHHC23, ZFP37, ZNF267, ZNF385D, ZNF469, ZNF575, ZNF608, ZNFX1

Column: 12015_2025_10906_MOESM6_ESM.xlsx-Sheet1-gene_name
Genes (1287): A2M, ABCA1, ABCA8, ABCC11, ABCG2, ABHD16A, ABLIM2, ACER2, ACKR4, ACOT4, ACP5, ACSL4, ACSL5, ACSM5, ACSS3, ACTG2, ACTR3B, ACVR2A, ACVRL1, ACYP1, ADA, ADAM12, ADAMTS1, ADAMTS10, ADAMTS15, ADAMTS5, ADAMTS6, ADAMTSL1, ADAMTSL5, ADAP1, ADAR, ADCYAP1R1, ADD2, ADGRE5, ADGRF5, ADGRG2, ADGRG6, ADGRL1, ADM2, ADORA2B, ADRA2A, ADSS1, ADTRP, AFAP1, AGMAT, AGT, AGTR1, AHRR, AIF1L, AIM2, AK5, AKAP3, AKNA, AKR1C2, AKR1C3, ALDH1A3, ALDH1L2, ALDH2, ALPK1, ALPK2, ALS2CL, AMOT, ANGPT1, ANK1, ANKEF1, ANKH, ANKRD33, ANKRD35, ANKRD44, ANO4, ANO7, ANXA2R, ANXA3, AOC3, APCDD1, APCDD1L, APOBEC3C, APOBEC3D, APOBEC3F, APOBEC3G, APOC1, APOD, APOE, APOL1, APOL2, APOL3, APOL4, APOL6, APPL2, AR, ARC, ARHGAP20, ARHGAP26, ARHGAP42, ARHGAP6, ARHGEF2, ARHGEF4, ARL4C, ARNT2, ARPC4-TTLL3, ARRDC4, ASB1, ASIC1, ASNS, ASPA, ASPHD2, ASPN, ATF3, ATF5, ATP2A3, ATP7B, AXIN2, AZI2, B2M, B3GALT1, B3GALT4, B3GNT5, BAIAP2L1, BAK1, BANK1, BATF2, BCAM, BCAT1, BCL2L2-PABPN1, BCL7A, BDKRB2, BEAN1, BGN, BHLHE40, BHLHE41, BHMT2, BIRC3, BLVRA, BMAL2, BMPER, BNC1, BRIP1, BRSK1, BST2, BTN2A2, BTN3A1, BTN3A2, BTN3A3, C12orf75, C15orf61, C1GALT1C1, C1QTNF1, C1QTNF5, C2, C2orf76, C2orf81, C3, C3orf38, C4A, C4B, C6orf132, CA13, CACHD1, CACNA1C, CACNB1, CADPS2, CALHM6, CAMK2N1, CAMKK1, CARD10, CARD16, CASP1, CASP10, CASP7, CASP8, CBS, CCDC102B, CCDC136, CCDC3, CCDC8, CCDC80, CCL2, CCL26, CCN4, CCND1, CCND3, CCNE2, CCR1, CD163, CD274, CD2AP, CD302, CD34, CD40, CD47, CD74, CD82, CD83, CDC42EP5, CDC50B, CDCA7, CDCP1, CDH11, CDH13, CDH2, CDH4, CDKL1, CEBPG, CELSR1, CEMIP, CEND1, CENPV, CENPX, CERS1, CES4A, CFH, CFI, CGNL1, CH25H, CHAC1, CHCHD10, CHD3, CHI3L1, CHRD, CHRDL1, CHST7, CHSY3, CIITA, CILP, CIMAP1B, CITED4, CKB, CLCA2, CLDN23, CLEC11A, CLEC2B, CLGN, CLIC2, CLIC6, CLMN, CLSPN, CMKLR2, CMPK2, CMTM4, CMTR1, CNDP2, CNGA3, CNIH3, CNKSR2, CNN3, CNTFR, CNTN1, CNTN3, CNTNAP1, COL11A1, COL12A1, COL13A1, COL14A1, COL15A1, COL16A1, COL1A1, COL1A2, COL21A1, COL3A1, COL4A2, COL5A1, COL5A2, COL5A3, COL6A3, COL6A6, COL8A1, COLGALT2, COMP, CP, CPM, CPT1B, CPXM1, CPZ, CRACD, CREB3L1, CRISPLD1, CRYBG1, CSF1, CSKMT, CSMD2, CSTA, CTH, CTHRC1, CTNNBL1, CTSH, CTSO, CTSS, CXCL11, CXCL14, CXCL16, CXCL2, CXCL9, CXorf38, CYB5A, CYGB, CYP19A1, CYP26B1, CYP4V2, CYREN, DAAM1, DAB1, DACT1, DACT3, DBP, DCAF12L2, DDIT4, DDIT4L, DDO, DDX60, DDX60L, DENND1A, DEPTOR, DES, DGAT2, DGKG, DGKI, DHRS3, DHX58, DIRAS1, DKK3, DLGAP1, DMKN, DNAJA1, DNAJA4, DNAJC12, DNER, DNM1, DOCK10, DOCK4, DOP1A, DPYD, DRAM1, DSG2, DSP, DTX3L, DTX4, DUSP2, DUSP4, DYNC2H1, DYSF, E2F2, ECHDC3, EDEM2, EDN1, EDNRA, EDNRB, EEIG1, EFEMP1, EFHD1, EFS, EGFL6, EGFLAM, EGR3, EID3, EIF2AK2, EIF4EBP1, ELAPOR2, ELFN1, ELN, ENC1, ENDOD1, ENOX1, ENPEP, ENPP2, EPB41L4A, EPHB1, EPHB2, EPHB3, EPHB4, EPHB6, EPOP, EPSTI1, ERAP1, ERAP2, ERICH2, ESR1, ETV1, ETV7, EVI2A, EVI2B, F2RL2, F3, FAM107B, FAM110B, FAM111A, FAM111B, FAM117B, FAM124A, FAM167A, FAM167B, FAM171A1, FAM171A2, FAT3, FBLN2, FBLN7, FBN1, FBN2, FBXO6, FCHO1, FCRLB, FES, FGD6, FGF14, FGFRL1, FGL2, FHIP1A, FHL2, FIBCD1, FIBIN, FLNC, FLRT2, FLT3LG, FMNL1, FMOD, FN1, FNDC1, FNDC4, FNDC5, FOLR3, FOXF2, FOXP1, FZD5, FZD6, FZD7, G0S2, GAB1, GAB2, GABRE, GADD45G, GALNT13, GALNT6, GARS1, GAS1, GATA6, GBP1, GBP2, GBP3, GBP4, GBP5, GCA, GCH1, GDPD5, GIMAP2, GJA1, GJD3, GK, GLA, GLB1L2, GLI2, GLRX, GLT8D2, GMPR, GNG11, GOLGA6L9, GOLM1, GPC3, GPC4, GPC6, GPCPD1, GPD2, GPER1, GPR150, GPR173, GPR68, GPRC5A, GPRC5B, GPRC5C, GPT2, GRAMD1B, GRAMD1C, GREB1, GREM1, GREM2, GRIA3, GRIN2A, GRK3, GSAP, GSDMD, GSTK1, GTPBP1, GUCY1A1, GUCY1A2, GULP1, GXYLT2, H2AC18, H2BC12, H2BC21, H2BC4, H2BC5, H4C8, HACD1, HAPLN3, HECW1, HELZ2, HEPH, HERC5, HERC6, HERPUD1, HEXD, HK2, HLA-A, HLA-B, HLA-C, HLA-DMA, HLA-DOA, HLA-DPA1, HLA-DPB1, HLA-DRA, HLA-DRB1, HLA-DRB5, HLA-E, HLA-F, HLA-G, HMCN1, HMGA2, HOMER2, HOOK2, HOXC4, HOXD9, HPCAL1, HPSE, HRK, HS6ST1, HSD11B1, HSP90AA1, HSPG2, HTATIP2, HTR2B, HTRA1, IARS1, ICAM1, ICAM2, ID1, ID2, ID3, IDO1, IER3, IFI27, IFI30, IFI35, IFI44, IFI44L, IFI6, IFIH1, IFIT1, IFIT2, IFIT3, IFIT5, IFITM1, IFITM3, IGDCC4, IGF2, IGF2BP3, IGFBP3, IGFBP5, IGFBP7, IGFLR1, IL11RA, IL12A, IL13RA2, IL15, IL15RA, IL17RE, IL18BP, IL20RB, IL32, IL33R, IL36B, IL4I1, IL7, IL7R, INSYN1, INSYN2B, IQGAP2, IRAG1, IRAK2, IRF1, IRF2, IRF7, IRF9, IRX3, IRX5, ISG15, ISG20, ITGA1, ITGA10, ITGA11, ITGA3, ITGA6, ITGAE, ITGAV, ITGB7, ITGBL1, ITIH5, ITM2C, JAK2, JAK3, JARID2, JDP2, JUP, KALRN, KAT2B, KBTBD11, KCNA3, KCND2, KCND3, KCNG1, KCNIP3, KCNJ12, KCNJ2, KCNK2, KCNK6, KCNN4, KCTD12, KCTD15, KIAA0040, KIAA1217, KIAA1549, KIAA1549L, KIAA1671, KIAA1755, KIF13B, KIF17, KIF26B, KIZ, KLF15, KLF8, KLF9, KLHL5, KRT10, KRT18, KYNU, L3HYPDH, LACC1, LAMA2, LAMA3, LAMC1, LAP3, LARP6, LAYN, LGALS3BP, LGALS9, LGALSL, LGI4, LIF, LIMCH1, LIMD2, LIMS2, LIN7A, LIPA, LIPG, LITAF, LMO7, LNX1, LOX, LOXL2, LOXL4, LPCAT2, LPIN1, LRATD1, LRATD2, LRCH1, LRCH2, LRIG1, LRP4, LRP6, LRRC15, LRRC17, LRRC49, LRRC61, LSAMP, LUM, LURAP1L, LY6E, LY75, LYPD5, LYSMD2, LZTS1, MAB21L1, MAB21L3, MAGED4, MAGED4B, MAP1B, MAP3K5, MAPK8IP2, MARK1, MASP1, MATN2, MATN3, MB21D2, MBNL2, MBOAT1, MCAM, MCF2L, MCOLN3, MCTP2, MDGA1, MDK, MECOM, MEGF6, MELTF, MEST, MET, MFAP2, MFAP3L, MFAP4, MFAP5, MFSD6, MGP, MICAL2, MICALL2, MICB, MLKL, MMAA, MMP11, MMP16, MMP19, MMP24, MMP27, MNMIP1, MOB3C, MOCOS, MOSPD1, MOV10, MPZ, MR1, MSI2, MSR1, MSRB1, MT2A, MTCL3, MTHFD1, MTSS1, MTURN, MX1, MX2, MXRA5, MXRA8, MYD88, MYH10, MYH15, MYLK, MYO10, MYOZ2, NACAD, NAGS, NAMPT, NAP1L3, NBPF1, NBPF11, NCKAP5, NEGR1, NEK10, NEK7, NES, NFE2L3, NHERF2, NHSL1, NHSL2, NID1, NID2, NINJ1, NKX3-1, NLRC5, NLRP10, NMI, NMT2, NPAS2, NPR3, NR1H3, NR2F1, NR4A1, NRCAM, NREP, NRG1, NRN1, NRXN2, NT5DC2, NTM, NTN1, NUAK1, NUAK2, NUB1, OAS1, OAS2, OAS3, OASL, OCIAD2, OCLN, OGFR, OGN, OLFML1, OMG, OPTN, OSBPL6, P2RX7, P2RY1, P3H1, P3H2, P3H3, P3H4, P4HA1, P4HA2, P4HA3, PACSIN3, PANK1, PAPPA2, PARP10, PARP12, PARP14, PARP15, PARP8, PARP9, PCDH1, PCDH7, PCDH9, PCDHAC2, PCDHB2, PCDHB3, PCDHGA11, PCDHGA2, PCDHGA4, PCDHGA6, PCDHGA7, PCDHGA9, PCDHGB2, PCDHGB4, PCDHGB5, PCDHGB7, PCDHGC5, PCK2, PCOLCE2, PDCD1LG2, PDE1A, PDE1C, PDE4B, PDGFD, PDGFRA, PDK1, PDK4, PDLIM1, PDPN, PECR, PELI1, PENK, PER1, PER2, PGF, PGM5, PHACTR1, PHGDH, PID1, PIK3R3, PIP5KL1, PIR, PITX1, PITX2, PKIA, PLA1A, PLA2G4A, PLA2G4C, PLA2R1, PLAAT4, PLAT, PLBD1, PLCB1, PLCD3, PLCE1, PLD1, PLEKHA2, PLEKHH1, PLEKHH2, PLEKHN1, PLPP1, PLPP3, PLPPR4, PLSCR1, PLXDC2, PLXNA4, PLXNC1, PMAIP1, PMEPA1, PML, PNMA2, PODN, PODNL1, POPDC1, PORCN, POU2F2, PPA1, PPARGC1B, PPP1R3C, PRDM1, PRELID2, PRELP, PRG4, PRKAR2B, PRKCH, PROCR, PROSER2, PRSS12, PRSS53, PRX, PRXL2A, PSAT1, PSD3, PSEN2, PSG1, PSG5, PSMA2, PSMB10, PSMB8, PSMB9, PSME1, PSME2, PSPH, PSTPIP2, PTCH1, PTGFR, PTGFRN, PTGS1, PTGS2, PTHLH, PTK7, PTPRB, PTPRD, PTPRH, PTPRN, PTPRN2, PTX3, PXDN, PYCARD, PYCR1, PYGM, PYHIN1, QPRT, RAB20, RAB27B, RAB39B, RAB3B, RAB9B, RAET1E, RAET1G, RAG1, RARRES1, RASA4, RASSF2, RASSF3, RAVER2, RBM47, RCAN1, RDH10, REEP6, RENBP, RET, RFLNB, RFTN1, RFX5, RGCC, RGPD1, RGPD2, RGS17, RGS4, RHBDF2, RHBDL2, RHEBL1, RHOJ, RIGI, RIPK2, RIPK3, RIPOR2, RIPOR3, RMI2, RMND5A, RNF114, RNF144B, RNF150, RNF152, RNF157, RNF182, RNF19B, RNF213, ROBO4, ROR1, ROR2, RPS6KA2, RPS6KA5, RPS6KA6, RRAD, RSAD2, RTKN, RTKN2, RTP4, RUNX2, S1PR3, SALL1, SAMD9, SAMD9L, SAMHD1, SATB1, SBSN, SCAMP5, SCARA5, SCARF1, SCARF2, SCD, SCD5, SCG2, SCML1, SCN2A, SCN9A, SCPEP1, SDK1, SECTM1, SELENBP1, SEMA3B, SEMA3D, SEMA3F, SEMA4D, SEMA5A, SEMA7A, SEPTIN6, SERAC1, SERINC5, SERPINB7, SERPINB9, SERPINE1, SERPINE2, SERPINF1, SERPING1, SERPINH1, SESN2, SFMBT2, SFRP1, SFRP2, SFRP4, SGCD, SGIP1, SGK1, SH2D4A, SH3PXD2A, SHANK2, SHC3, SHC4, SHFL, SHISAL1, SHMT2, SHTN1, SIPA1L2, SIRPA, SIRPB1, SIX4, SLC12A5, SLC12A7, SLC12A8, SLC15A3, SLC16A4, SLC16A6, SLC17A9, SLC1A3, SLC1A4, SLC1A5, SLC1A7, SLC22A15, SLC22A23, SLC25A12, SLC25A22, SLC25A23, SLC25A28, SLC26A4, SLC27A5, SLC29A4, SLC2A1, SLC2A5, SLC2A9, SLC37A1, SLC38A1, SLC39A10, SLC39A8, SLC43A1, SLC43A3, SLC4A11, SLC4A3, SLC4A7, SLC6A17, SLC6A6, SLC6A8, SLC6A9, SLC7A11, SLC7A14, SLC7A5, SLC8A1, SLFN12, SLFN13, SLIT3, SMAD9, SMO, SMOX, SMYD3, SNED1, SNX10, SOCS1, SOD2, SOD3, SORBS1, SORCS2, SOX5, SOX9, SP100, SP110, SP140L, SPARC, SPATA13, SPDL1, SPIRE2, SPOCK1, SPON1, SPTLC3, SQOR, SRGN, SSPN, ST3GAL5, ST6GAL1, STAC, STAP2, STARD8, STAT1, STAT2, STBD1, STC2, STOM, STON1, STON2, STUM, STX11, STXBP2, STXBP6, SUGCT, SULF2, SULT1A1, SV2A, SYBU, SYNGR2, SYNJ2BP-COX16, SYNM, SYNPO, SYT7, SYTL3, TAMALIN, TAP1, TAP2, TAPBP, TAPBPL, TBX2, TCAF2, TCEA1, TCF21, TDRD7, TDRP, TEC, TEF, TENM3, TENM4, TENT5B, TES, TESK2, TGFBI, TGM2, THBD, THBS1, THBS2, THBS3, THEMIS2, THRB, THSD4, THY1, TINAGL1, TIPARP, TIPE1, TIPE3, TLR3, TLR4, TLR6, TM7SF2, TMCO4, TMEFF1, TMEM102, TMEM106A, TMEM117, TMEM140, TMEM150C, TMEM158, TMEM171, TMEM200A, TMEM204, TMEM229B, TMEM240, TMEM255B, TMEM267, TMEM47, TMEM51, TMEM62, TMEM86A, TMEM91, TNFAIP2, TNFAIP3, TNFRSF10A, TNFRSF10C, TNFRSF10D, TNFRSF14, TNFRSF1B, TNFRSF21, TNFSF10, TNFSF13B, TNIK, TNNT3, TNS3, TNXB, TOX2, TRAF1, TRAFD1, TREX1, TRIB1, TRIB3, TRIM14, TRIM21, TRIM22, TRIM26, TRIM38, TRIM52, TRIM67, TRIM69, TRIM9, TRO, TRPV2, TSC22D3, TSLP, TSPAN10, TSPAN12, TSPAN2, TTYH2, TTYH3, TUBA4A, TUBE1, TXNDC16, TYMP, UBA6, UBA7, UBE2L6, UCP2, UHMK1, ULBP1, UNC5B, USF1, USP18, VAMP5, VCAN, VEGFA, VEPH1, VLDLR, VRK2, VWCE, WARS1, WNK4, WNT5A, WNT9A, XAF1, XIRP1, XPOT, XRN1, YPEL1, ZBED3, ZBTB42, ZC3HAV1, ZCCHC2, ZDHHC23, ZFP37, ZMYND12, ZNF257, ZNF267, ZNF385D, ZNF396, ZNF469, ZNF662, ZNF672, ZNFX1, ZNG1F

Column: 12015_2025_10906_MOESM7_ESM.xlsx-Sheet1-gene_name
Genes (319): ABCC2, ABCG2, ACP5, ACTG2, ADAMTS10, ADAMTSL1, ADAMTSL5, ADGRD1, ADGRF5, ADGRG1, ADGRG6, ADM2, ADRA2A, AGT, ALDH1L2, ALPL, ANK3, APCDD1, APCDD1L, APLN, APOC1, APOE, ARHGEF4, ARL4C, ASIC1, ASNS, ASPN, ATF5, BAIAP2L2, BCAT1, BGN, BNC1, BRSK1, C11orf96, C3, CA12, CBS, CCDC102B, CCDC3, CCDC80, CCN4, CD74, CDC42EP5, CDH11, CDH4, CELSR1, CEMIP, CEND1, CFI, CHAC1, CHCHD10, CHRD, CHST7, CILP, CLCA2, CLEC11A, CLIC6, CMKLR2, CNKSR2, COL11A1, COL13A1, COL15A1, COL1A1, COL1A2, COL21A1, COL3A1, COL5A1, COL6A6, CP, CRACD, CRYM, CSMD2, CSTA, CTSH, CXCL1, CXCL5, CYP19A1, DDIT4, DDIT4L, DEPTOR, DHRS3, DIRAS1, DKK3, DMKN, DSG2, DSP, DTX4, DUSP2, DUSP4, ECHDC3, EDNRB, EFEMP1, EFS, EGFL6, ELFN1, ELN, ENPEP, EPHB1, EPHB2, ERICH2, EVA1C, FAM167A, FAM9C, FBLN2, FBN1, FBN2, FCHO1, FGF5, FLT1, FMOD, FNDC1, FOXC2, FOXD1, G0S2, GALNT13, GAS1, GATA6, GDF5, GJA1, GLT8D2, GPC3, GPRASP3, GREM2, GRIN2A, GUCY1A1, GUCY1A2, HCAR1, HEPH, HLA-A, HLA-B, HLA-C, HLA-DMA, HLA-DOA, HLA-DPA1, HLA-DPB1, HLA-DRA, HLA-DRB1, HLA-DRB5, HOMER2, IFI6, IGF2, IGFBP3, IGFBP7, IL17RE, IL18R1, IL20RB, IL33, IL36B, IL7R, IRAG1, ITGA10, ITGA11, ITIH5, ITM2C, JDP2, KBTBD11, KCNG1, KCNJ12, KCNK2, KCTD15, KIAA0040, KIAA1671, KIF17, KIF26B, KLHDC7B, KYNU, LAMA2, LGI2, LGI4, LIF, LIMCH1, LIMS2, LIN7A, LIPG, LMOD1, LOX, LRATD1, LRP4, LRRC17, LSAMP, LUM, MAGED4, MAOA, MARCHF4, MATN3, MCAM, MDK, MECOM, MEGF6, MELTF, MFAP5, MGP, MLPH, MMP24, MXRA5, MYH15, MYLK, NCAM2, NDRG4, NEURL1B, NLRP10, NQO1, NRG1, OGN, OMG, PAPPA2, PCDH1, PCDHAC2, PCDHB2, PCDHGA2, PCDHGA4, PCDHGA6, PCDHGA7, PCDHGB2, PCDHGB4, PCDHGB5, PCDHGC5, PCK2, PCOLCE2, PDE1A, PDE4B, PDGFD, PEG10, PENK, PGF, PHGDH, PIR, PKIA, PLAT, PLCE1, PLIN4, PLXDC1, PLXNA4, PODN, POU2F2, PRELP, PROSER2, PRSS12, PRSS53, PRXL2A, PSAT1, PSG1, PSG5, PTGFRN, PTK7, PTPRB, PTPRD, PTPRH, PTPRN, PTPRN2, PTX3, PXDN, PYHIN1, QPRT, RAB3B, RCAN2, RDH10, REEP6, RENBP, RGS9, ROR2, RPS6KA2, RRAD, SBSN, SCARA5, SCN9A, SCPEP1, SEMA3B, SEMA7A, SERPINB2, SERPINB7, SERPINF1, SFRP1, SFRP2, SFRP4, SGCD, SHANK2, SHC3, SHISAL1, SLC12A8, SLC17A9, SLC29A4, SLC40A1, SLC4A3, SLC6A17, SLC6A8, SLC6A9, SLC7A5, SLIT3, SMAGP, SORCS2, SPOCK1, SPON1, STEAP4, STXBP2, SULT4A1, SYBU, SYNGR2, SYT7, TCF21, TENM4, TGFB2, TGM2, THBS2, THBS3, THRB, THSD4, THY1, TINAGL1, TIPE3, TMEM200A, TNFRSF10C, TOX2, TRIB3, TUBA4A, UCP2, UNC5B, VLDLR, WNK4
